Source: Rummagene, which extracts columns of genes from supplementary tables. Genes are given as human symbols even where the study used another organism, and not in the table's order.

Genes (30): A2ML1 ACACB AOC2 APEX1 ARID1A ARID1B ASXL1 ATM B2M BABAM1 BAP1 BAZ2A BCL9L BCOR BCR BIRC6 BORA BRD2 BRIP1 CACNA1C CACNA1G CAPN1 CARD11 CBL CBLB CBLC CCR4 CD274 CD28 CD4
Column: advancesADV2021004562-suppl2.xlsx-S4-Supplementary_Table_S4_List_of_genes_selected_for_targeted_gene_sequencing_TGS
Caption: Click here for additional data file

Genes (30): CD58 CDC27 CDS2 CHDH CHEK2 CIITA CLEC5A CLIP1 CREBBP CSF1R CSF3R CSNK1G1 CXCR4 DDX11 DDX3X DGAT1 DGKD DGKZ DICER1 DLX6 DMKN DNMT3A DOT1L EDEM1 EED ERN1 EZH2 F13A1 F13B F5
Column: advancesADV2021004562-suppl2.xlsx-S4-Unnamed_1
Caption: Click here for additional data file

Genes (30): FAS FAT1 FAT4 FBXL5 FIP1L1 FLT4 FYN GAMT GATA2 GATA3 GDF1 GNG13 GNG7 GRHPR GRIK3 GRIN2A GZMA H2AC12 HAUS2 HAVCR2 HNRNPC IDH1 IDH2 IFNL2 IKBKB IKZF1 IL7R INO80 INPPL1 TASOR
Column: advancesADV2021004562-suppl2.xlsx-S4-Unnamed_2
Caption: Click here for additional data file

Genes (30): AFDN INTS1 IRF2 IRF4 JAK1 JAK2 JAK3 KAT6B KDM6B KIT KMT2C KMT2D KRAS LAMA3 LAMA5 LRRK2 MALT1 MAP2K1 MAP3K1 MAP3K3 MAPK1 MAST2 MBD4 MET MLKL MPL MRPS22 MRPS5 MYC MYD88
Column: advancesADV2021004562-suppl2.xlsx-S4-Unnamed_3
Caption: Click here for additional data file

Genes (30): NAV1 NAV3 NEIL3 NFKB2 NRAS NTRK1 NTRK3 NUMA1 NUP98 P2RX3 PAK4 PBXIP1 PCM1 PDCD1 PDCD11 PDGFRA PHIP PIAS3 PIEZO1 PIK3CB PIK3CD PLCD1 PLCG1 PLCG2 POLR3C POT1 PPIP5K2 PPP2R3A PRDM1 PREX2
Column: advancesADV2021004562-suppl2.xlsx-S4-Unnamed_4
Caption: Click here for additional data file

Genes (30): NECTIN1 NECTIN4 PRICKLE3 PRKCSH PRSS1 PTPRD PTPRJ RELN RHOA SEC22B SEC31B SERPINB3 SETD1A SETD2 SF3A2 SHC2 SMAD9 SMARCA2 SMARCB1 SNRNP70 SOCS1 SPEN SREBF1 STAT3 STAT5B STAT6 STEAP3 SUGT1 SYK WHR1
Column: advancesADV2021004562-suppl2.xlsx-S4-Unnamed_5
Caption: Click here for additional data file

Genes (28): TAOK3 TET2 TET3 TICAM1 TNFAIP3 TNFRSF10C TNFRSF1B TP53 TP53I3 TPSG1 TRIM63 UBR5 UNC13D USP4 USP53 VAV1 VAV2 WAS WIPF1 WWP1 ZMYM2 ZNF273 ZNF43 ZNF595 ZNF670 ZNF692 ZNF708 ZNF717
Column: advancesADV2021004562-suppl2.xlsx-S4-Unnamed_6
Caption: Click here for additional data file

Genes (339): A2ML1 AADACL3 ABCC6 ABLIM3 ACACB ACSM5 ADAM33 ADAMTS5 ADGRF4 ADGRV1 ADRA2B AK8 AKAP8 AKNA ALDH1L2 ANK2 ANKEF1 ANKRD17 ANKRD36 ANKRD36C ANKRD39 AOC2 APEX1 ARHGAP20 ARHGAP31 ARID5B ARMC2 ASPG ATP10B BABAM1 BAZ2A BCR BORA BRIP1 BRPF3 C19orf33 C5orf52 CACNA1G CAMTA1 CAPN1 CAPNS2 CASP8AP2 CASZ1 CCDC40 CCDC8 CCER2 CD4 CDC27 CDH15 CDH24 CDS2 CDT1 CEP120 CFAP46 CFAP57 CHDH CHEK2 CHML CHRNA3 CHRNA5 CLCA1 CLEC5A COBL COL14A1 COL16A1 COL19A1 CSNK1G1 CSRP3 CYP21A2 CYP2D6 CYP4A22 CYP4F8 DDX11 DGAT1 DGKD DGKZ DLX6 DMKN DNAH3 DNAH7 DNAH8 DNAJB8 DNASE1 DSCAML1 DUS3L DYNC1I1 EDEM1 EFHC2 EGFL8 EIF2B2 ELF5 ENTPD7 EPM2A ERN1 ETHE1 EYS F13A1 F13B F5 FA2H FAM234A FANCA FAT1 FBXL5 FER1L5 FER1L6 FOXB2 FOXN1 FREM3 GAB4 GABPB2 GABRE GAMT GATD1 GBGT1 GDF1 GEN1 GGTLC2 GJB2 GLIPR2 GNG13 GNG7 GPR107 GRHPR GRID2 GRIK3 GRIN3B GRIP2 GUCY2C GZMA H2AC12 HAUS2 HAVCR2 HHIPL2 HHLA1 HNRNPC HOXA13 HSD17B14 HSPBAP1 HTR1D HYDIN IER5L IFNL2 IFRD2 IFT56 IGBP1 IGFN1 IGSF3 INPPL1 IPO4 IRF2 ISM2 KCNMA1 KIAA0408 KIAA1143 KIF20B KIR3DL1 KLHL32 KMT2C KMT2D KNDC1 KRT28 KRTAP1-1 LAMA3 LAMA5 LCN15 LENG1 LRP1 LRTM3 LZTS2 MACROD1 MARK1 MBD4 MCF2L MKI67 MLKL MOAP1 MPRIP MROH2B MRPS22 MRPS5 MUC19 MUC5AC MUC6 MVD MYBPH MYH14 MYL3 MYO15A MYRFL NAV1 NCAPD2 NDUFA9 NECTIN1 NECTIN4 NEIL3 NHERF2 NME5 NPDC1 NR0B2 NRDC NTAQ1 NTRK1 NXNL1 OSTC OTOG OVCH1 P2RX3 PAK4 PALD1 PBXIP1 PCCB PCDHB6 PCDHB9 PCDHGA1 PDCD11 PDE4DIP PDLIM5 PDZD7 PEAK1 PHF3 PIAS3 PIEZO1 PITPNM1 PLB1 PLCD1 PLXNA2 PLXNA4 PODXL2 POFUT3 POLR3C POM121 PPIP5K2 PPP2R3A PPP4R4 PPRC1 PRDM8 PREPL PRICKLE3 PRKCSH PRSS1 PRTG PTGIS PTGR1 PTK6 PTPRJ PTPRN RABL2B RARS2 RBM34 REM1 REM2 RHPN2 RIPOR3 RNASE11 RTKN2 RTN4IP1 SAPCD1 SCP2D1 SCTR SDHA SDHAF3 SEBOX SEC22B SEC31B SEMA6D SERGEF SERPINB3 SERPINI2 SETD1A SF3A2 SGIP1 SH3PXD2B SH3TC2 SHC2 SHCBP1 SLC17A5 SLC22A5 SLC25A47 SLC27A1 SLC6A9 SMAD9 SMCR8 SNRNP70 SNX30 SPTBN5 SREBF1 SSH1 SSUH2 STEAP3 TAAR5 TACC2 TAOK3 TARBP1 TAS2R31 TBC1D8B TBCD TCN1 TCTN1 TDRD15 TGM5 TICAM1 TMEM125 TMEM260 TNFRSF10C TNS1 TP53I3 TPGS2 TRIM29 TRIM58 TRIM63 TRMT11 TTC39A TTF2 TYSND1 UNC13C UNC13D UNC80 USH2A USP4 USP53 VAV2 WAS WIPI1 WWOX WWP1 XIRP2 ZBTB7A ZDHHC18 ZNF273 ZNF43 ZNF595 ZNF670 ZNF692 ZNF708 ZNF717 ZSCAN10 ZXDC ZZEF1
Column: advancesADV2021004562-suppl2.xlsx-S8-Unnamed_10
Caption: Click here for additional data file

Genes (163): A2ML1 ACACB AFDN AOC2 ARID1A ARID1B ASXL1 ATM BABAM1 BAP1 BAZ2A BCL9L BCOR BCR BIRC6 BORA BRD2 BRIP1 CACNA1C CACNA1G CAPN1 CARD11 CBL CBLB CBLC CD28 CD4 CDC27 CDS2 CERS1 CHDH CIITA CLIP1 CREBBP CSF1R CSF3R CSNK1G1 CXCR4 DDX11 DGAT1 DGKD DGKZ DICER1 DLX6 DNMT3A DOT1L EDEM1 EED ERN1 EZH2 F5 FAT1 FAT4 FBXL5 FIP1L1 FLT4 FYN GRHPR GRIK3 GRIN2A H2AC12 HAVCR2 IDH1 IKBKB IKZF1 IL7R INO80 INPPL1 INTS1 IRF4 JAK1 JAK3 KAT6B KDM6B KIT KMT2C KMT2D LAMA3 LAMA5 LIMD2 LRRK2 MALT1 MAPK1 MAST2 MBD4 MET MPL MRPS5 MYC MYD88 NAV1 NAV3 NECTIN1 NEIL3 NRAS NTRK1 NTRK3 NUMA1 NUP98 P2RX3 PAK4 PBXIP1 PCM1 PDCD1 PDCD11 PDGFRA PHIP PIAS3 PIEZO1 PIK3CB PIK3CD PLCD1 PLCG1 PLCG2 POLR3C POT1 PPIP5K2 PRDM1 PREX2 PRICKLE3 PTPRD PTPRJ RELN RHOA SEC31B SERPINB3 SETD1A SETD2 SHC2 SMAD9 SMARCA2 SMARCB1 SNRNP70 SPEN SREBF1 STAT3 STAT5B STAT6 SYK TAOK3 TASOR TET2 TET3 TICAM1 TNFAIP3 TNFRSF1B TP53 TPSG1 TRIM63 UBR5 UNC13D USP4 USP53 VAV1 VAV2 WHR1 WIPF1 ZMYM2 ZNF43 ZNF595 ZNF670 ZNF708 ZNF717
Column: advancesADV2021004562-suppl2.xlsx-S9-Unnamed_9
Caption: Click here for additional data file

Paper: PMC8945616
